Gene lists read by software from the paper's tables and supplementary files (Rummagene). Names were converted to human gene symbols, whatever the organism studied; row order is not kept.

Genes (16): APOA1, APOE, APP, B2M, C3, CD44, EGF, FBN1, FGA, HP, HSPG2, KNG1, LAMP1, SERPINA1, TTR, VTN
Column: GHFBB-13-367.nxml--Gene_name
Caption: centrality is depicted in Figure 1. The properties of the hub-bottlenecks are listed in **Table 1**  List of central proteins with highest values of degree and betweenness centrality (hub-bottlenecks). Proteins are descending based on degree values. K=Degree, BC=Betweenness CentralityAPPC3EGFAPOESERPINA1APOA1FGAKNG1TTRHPFBN1VTNCD44LAMP1B2MHSPG2

Paper: PMC7682979
